Paper: PMC7427542
Source: Rummagene, which extracts columns of genes from supplementary tables. Genes are given as human symbols even where the study used another organism, and not in the table's order.

Column: peerj-08-9720-s007.xlsx-L-02_NAC-PCB52-L-02
Caption: RT-PCR-statistical analysis  Click here for additional data file
Genes (7): HMOX1, IL1B, KEAP1, NFE2L2, TRAF6, TNF, NQO1

Column: peerj-08-9720-s007.xlsx-L-02_NAC-PCB52-Unnamed_14
Caption: RT-PCR-statistical analysis  Click here for additional data file
Genes (5): HMOX1, TNF, NQO1, TRAF6, IL1B
